Source: Rummagene, which extracts columns of genes from supplementary tables. Genes are given as human symbols even where the study used another organism, and not in the table's order.

Genes (153): CFTR ATP11B GUCA2A GAGE5 GPR37L1 KCTD13 IGF1R KCNAB1 MPG HBZ KCNAB2 KIAA1143 GPR37 CLDN17 TRIP6 MRPL19 AIMP2 SNURF NKD2 MDP1 PCBD1 WWP1 PTGR3 ADAM17 CDK2 DVL3 CR2 MRPS24 ILF3 EBF4 CUTC KRTAP4-12 GIPR ABCA1 KCNN3 TYK2 SLAIN2 TYRO3 NAGK GHRHR GAGE6 SAT1 SLCO1B1 AURKC GJA4 ZNF76 MMP16 NASP KRT15 LDOC1 EPHA8 VRK2 MMP24 ACTL7B MMP15 EPHB3 PAFAH1B3 PAK6 SLC3A1 RBM8A PAK1 CAST KCNA4 KALRN LST1 GJC1 TCF19 NR1I3 KCTD17 RAD54B PANX1 CRCT1 PVALB RASL11B STAC TSC22D4 IGSF5 LNX2 FKBP4 CALCOCO2 NECAB2 RBMX APIP LSAMP RASAL2 MZT2A AURKB PYM1 PLK3 NDUFS1 PDZRN3 GAA TRIP13 SYCP1 ARHGEF16 EHMT2 PLEKHG5 CACNG5 GTPBP1 RABAC1 TRIM23 DYRK3 ST8SIA5 WAC RPIA DCTD FHL3 ZBTB8A CACNG7 KLHL12 PDZRN4 ACVR1 AP2M1 PBK MUSTN1 ATM CCDC85B ARVCF FBP1 SIRT5 CAMK2N2 TRAF2 ZBTB43 SNCB ABCA2 TRIB1 CD93 SAXO4 TIFA SST PPID PAICS SSTR2 ENOX1 AKIRIN2 LNX1 DUSP5 FDX2 DEPTOR PPIE AANAT MAPKAPK3 MAT2B HUNK DDX17 KHDRBS3 PNLIP ARPP19 NADK MAGEA11 LHCGR DAPK1 SRSF1
Column: pone.0026248.s004.xls-Sheet1-Table_S2_Clustering_results_for_220_known_and_predicted_mammalian_LNX1_interactors
Caption: results to generate a list of 220 mammalian LNX1 interacting proteins for further analysis (**Table S2**)  Comprehensive list of LNX1 PDZ domain interacting proteins assembled from ProtoArray® and yeast two-hybrid screens as well as those previously identified in three separate high-throughput screens [37] , [42], [43] . (XLS)  Click here for additional data file

Genes (14): RASAL2 CAMK2N2 SST IGF1R KCNN3 NDUFS1 ATP11B TYRO3 ARHGEF16 SLC3A1 ABCA2 DUSP5 GHRHR PANX1
Column: pone.0026248.s005.xls-Sheet1-Unnamed_1
Caption: the list of 220 LNX1 interactors for other proteins that have similar carboxy termini (**Table S3**)  The carboxy terminal sequences of confirmed LNX PDZ domain interacting proteins was used to search the complete list of interactors in Table S2. Twenty-eight proteins with similar carboxy terminal sequences were identified.(XLS)  Click here for additional data file

Genes (18): MRPS24 CAMK2N2 AURKC SHTN1 MUSTN1 PPID PTGR3 NKD2 AURKB AMMECR1L SNCB EPHB3 PLEKHG5 RASL11B SCLT1 EBF4 DEPTOR DAPK1
Column: pone.0026248.pdf-0-Protein

Genes (12): CAMK2N2 PRRT2 AURKB KCNA4 PLEKHG5 TYK2 RASL11B PAK6 ARVCF MAPKAPK3 PBK CDK2
Column: pone.0026248.pdf-1-Protein

Genes (47): PYM1 MUSTN1 MRPL19 PLEKHG5 EPHB3 DAPK1 TRIB1 AURKC MAT2B PTGR3 MPG KIAA1143 MAPKAPK3 MRPS24 DYRK3 TCF19 SNURF KCNAB1 AURKB RASL11B CAMK2N2 SHTN1 SCLT1 DEPTOR EPHA8 NKD2 ARPP19 PVALB SIRT5 FDX2 AMMECR1L MZT2A PPID PAK1 CDK2 PLK3 RBM8A SLAIN2 EBF4 LST1 SAXO4 STAC MDP1 KCNAB2 HBZ SNCB DDX17
Column: pone.0026248.s003.xls-Sheet1-Table_S1_LNX1_PDZ_domain_interacting_proteins_from_screen_of_Invitrogen_ProtoArray_v4
Caption: binding. Of these, 62 proteins were positive for LNX1-PDZ domain binding on both slides (**Table S1**)  List of proteins that was positive for LNX1 PDZ domain binding on both ProtoArray® slides. (XLS)  Click here for additional data file

Paper: PMC3210812
